Source: Rummagene, which extracts columns of genes from supplementary tables. Genes are given as human symbols even where the study used another organism, and not in the table's order.

Genes (128): DNMT3B SLC7A14 GGT5 SLC3A1 TNC ITGB1BP2 TTN DHRS2 OPLAH HID1 IFT81 ANKFY1 MTR CEL GPN1 DPYSL5 DNMBP FFAR3 SDC1 RYR1 RNASEH2C ZNF154 FASN SLC1A7 ASCL5 USP8 REPIN1 DHX9 CACNA1F PRR14L MTCL1 HRNR GJA4 IRF3 CCDC186 AHNAK CFAP206 ZFAT DENND4B IFT54 SCNN1G ZFP82 PTPRT ERBB4 SERPINE1 MUC17 SLC19A1 BOD1 FLG SIGLEC1 PLA2G4D PLEKHA4 VWF SPACA6 GCNA ARID1B MAEL MAGEE1 LETM1 DNAH7 ARHGEF17 NBPF3 ABCC10 SNTG2 MYH14 ZNF746 ABCF1 ADAMDEC1 KRTAP4-8 ZNF525 PABPC1 MYO1B STX3 FLNC KCNK2 PRKCI SMPD1 PRICKLE2 KCNQ2 CLEC16A FREM1 MYT1 KDM3A H4C7 LRRC1 APAF1 SPDYE5 SLC35G5 UNKL THBS3 DSCAM USP17L7 C21orf58 TIFA KATNIP NUGGC KIF25 RAD23B WDR27 MYO15A SPATA2L C16orf96 IL1RAPL1 B3GNT7 ATM TRIM56 CACNA1E AMZ1 SLC44A5 KRT8 ZNF660 DRD4 CFAP221 CLIC6 KDM4B PDZD2 PARD3 TRPM1 LDOC1 ARFRP1 TRABD2A IL6R EPB42 CLCA1 MCM5 SPATA16 TNFAIP2 FRMD6
Column: mmc2.xlsx-Sheet1-Supplemental_Table_2_All_somatic_SNVs_identified_in_VASC101-VASC104
Caption: SNVs (sSNVs) observed in each of the four individuals ranged from 11 to 68 (**Table S2**)  Table S2. List of all somatic variants

Paper: PMC8078848
